Source: Rummagene, which extracts columns of genes from supplementary tables. Genes are given as human symbols even where the study used another organism, and not in the table's order.

Genes (5): HNF4A ALB SOX9 KRT19 YAP1
Column: elife-38536.nxml--Antibody_target
Caption: or overnight at 4°C with one or two of the primary antibodies listed in **Table 2**  List of primary antibodiesALBCK19DigoxigeninHNF4AOPN (SPP1)SOX9YAP1

Paper: PMC6342520
